Paper: PMC3470584
Source: Rummagene, which extracts columns of genes from supplementary tables. Genes are given as human symbols even where the study used another organism, and not in the table's order.

Column: pone.0046871.s001.xls-BMSvsTRR_406_0_01-Gene_Symbol
Caption: with a log fold change that ranged from −3.1 to 3.3, Fig. 1A, B, **Table S1**  List of the 406 MIGs differentiating between BMS and RRMS. (XLS)  Click here for additional data file
Genes (294): GSN, CARF, RCN3, NEK9, PIK3R3, RUFY1, CSF1, RECQL5, ATP6V1D, CCNB1IP1, TXK, IL6ST, SIRAL2, STX16, GAS2L1, CD59, SLC4A5, FHL2, SH3YL1, TBPL1, MED14, ATP8A1, SLC17A3, MAPK8IP3, CHMP4A, BDH2, ZNF423, SLC7A6, CROCC, CAMK4, SRC, ZNF280A, GCLC, CD28, MYC, MARCHF6, PDCL, NID2, ETFA, DEF6, RAB27B, LSS, OARD1, PRRC2B, RSU1, SGSM3, REPS1, PUS1, HNRNPH1, NUCB2, TAP2, MCPH1, ACHE, MCTP1, VWF, HPGD, LEPR, MTFR1, LDLR, DUSP10, DPP3, EPHB4, GNAS, ZNF444, TJP2, SATB1, CEACAM7, VIPR1, PPP4R3A, SLCO3A1, NFATC1, NT5E, RPL13, DPEP3, CAST, NSA2, NDOR1, PIK3R2, KIRREL1, AKAP7, CD44, CLIP1, DLG1, CD300A, SELP, VWA5A, CAVIN1, MCCC1, MITF, PASK, LGTN, DOCK9, MICB, RPL22, ZBTB18, RAPGEF2, RPL3, GALNT4, SKIC3, KPNA1, CTSL, SUGP1, TECR, TTC3, PDE4DIP, LHX5, PDPR, BICD2, UBIAD1, NCKAP1, NOL3, SDF2, STOM, STAT5B, UBE2A, UBB, YWHAB, EIF4B, TMC6, CD248, PSMA6, EGF, ASXL1, FCMR, RBM19, DGKA, VRK2, ITGA6, YTHDC1, TMBIM1, SPOCK2, ATP6V1E1, MGST3, LEPROT, SNTG2, MMRN1, NELFCD, SLC4A7, SMARCA2, PAOX, HYAL4, DDX42, TRAF3IP3, AKTIP, TCF7, KIF1B, UBA52, CNDP2, PDE3B, TGFBR2, RAD17, HNRNPH3, SLC37A4, MYOF, THRAP3, RABGAP1L, CHST12, URI1, SQOR, IDO1, RPL35A, EPHA2, EBP, APOB, IL15RA, CRTAP, TOR1B, LSM14A, RAP1GDS1, CEP15, UQCR11, ATM, RC3H2, ERAP2, PSTPIP2, PBXIP1, ETS1, PTPN12, CCL5, EIF3D, ALG12, DCAF8, FSTL1, LTK, MAU2, CASP10, DMAC2L, GTF2I, LRPPRC, RET, ABCG2, CTNNAL1, OGA, PTPRF, TLK1, BRF1, SIRPB2, PTER, WAC, TBX21, ATP10B, MCM7, DAB2, LEF1, NRCAM, NDUFA6, ILK, SPHK1, DYNLL1, SIM2, RTN4, MYCT1, CLIC5, CTTN, TFPI2, LIMK2, ZKSCAN5, CBR1, TP53TG3, ETV7, MMS19, BPHL, CUTC, LRP5, THBS1, HIF1AN, WDR1, ZDHHC17, PLXDC1, CRYZL1, VAMP5, RPL6, REV1, AFF4, RUNX1, FN3KRP, EWSR1, PROS1, SCARB1, PSME1, ICMT, LTBP4, RBBP8, ABLIM1, ACOX3, COX17, ADIPOR2, SIGLEC6, ZKSCAN8, RPS6, CDS2, EEF2, SYNM, ARF3, APOL1, FBXO31, ITGB1BP1, MED27, RRN3, POLR1D, ANKLE2, SPTBN1, DIDO1, SLC35E2B, MTHFD2, TRAF3IP2, ADCY9, EXOSC7, SMN1, TBK1, HMG20A, VSIG4, CD27, UNC13A, SLC35A3, JADE2, PARD3, BAZ2A, ITGB1BP2, FAS, FSTL4, AP1M2, TRMT2A, PKN2, MAGEF1, HTR2B, HDGFL3, ATP9A, NUP98, MTUS1, ST8SIA1, FBXW11, SUPT20H, GSTO1
